Gene lists read by software from the paper's tables and supplementary files (Rummagene). Names were converted to human gene symbols, whatever the organism studied; row order is not kept.

Genes (19): FHAD1, ANKRD65, PSD, ZNF814, TMEM200C, LRRC10B, ELL2, ARHGAP42, SOBP, MAGEB17, BDP1, TMEM238, SOCS2, GOLGA6L10, TMEM131L, EFCAB5, CDRT15L2, MYO9A, USP9Y
Column: DOM-27-2626-s001.pdf-0-Genenames

Genes (22): ATXN7, ZZEF1, NPHP1, MAST4, ARHGAP6, UNC13B, SIPA1L1, CBFA2T2, KMT2D, ZNF536, ZBTB5, ARHGEF11, CD5L, LRRTM2, APOL1, PIP5K1C, LZTS3, PPP1R12B, KHNYN, RIOK3, SETD1A, ATP10A
Column: DOM-27-2626-s001.pdf-1-CIT

Genes (19): PHF14, PLXNA2, UBE4B, STX11, KIF21B, KHDRBS3, GIGYF1, ATRN, KIF4A, LRP5, FCN3, ROCK2, FLNB, NCOR1, MPDZ, IDH1, KIN, TRIO, CUBN
Column: DOM-27-2626-s001.pdf-2-LY75

Genes (17): APOM, F9, HPR, GPANK1, F2, CP, HP, KRT75, F13A1, HERC2, MPIG6B, SMC2, F10, PLG, ZMYM6, F8, F12
Column: DOM-27-2626-s001.pdf-3-SBF1

Genes (9): SERPINA3, C5, KNG1, SERPINA1, SERPINC1, A2M, C3, AGT, JCHAIN
Column: DOM-27-2626-s001.pdf-4-CA1

Genes (19): TTR, FN1, ALB, C1QA, AHSG, CRP, C9, APCS, FGA, FGG, PPBP, ORM1, APOH, GC, FGB, C1QB, LRG1, C1QC, AMBP
Column: DOM-27-2626-s001.pdf-8-APOC3

Genes (14): LCAT, VWF, HPX, VTN, APOB, APOD, HRG, SERPING1, OPN1SW, A1BG, F13B, KRT1, CLEC3B, C4BPA
Column: DOM-27-2626-s001.pdf-9-TF

Genes (16): PROS1, GSN, PDHA1, SERPIND1, S100A9, LYN, C8G, BCHE, C8A, APOA4, VIM, CD14, PFN1, SERPINA6, CFH, LPA
Column: DOM-27-2626-s001.pdf-10-SERPINA7

Genes (15): TOP2A, MS4A1, HSPD1, SPTB, CLU, C7, EPX, MAP2, SRC, SAA2, C4A, F5, C1S, C4B, RGPD2
Column: DOM-27-2626-s001.pdf-11-SERPINF2

Genes (16): LIF, HSP90B1, VCL, C6, IGFBP3, CPN1, GNAZ, CPE, ITGB4, KRT15, ANK1, ITGA2, LBP, IGLL1, DSP, IDE
Column: DOM-27-2626-s001.pdf-12-UNG

Genes (17): NEB, ITIH2, FLG, NF1, CPN2, FGFR2, GPX3, LAMA2, ATP2B1, ITPKA, ORM2, FBLN1, RYR1, APC, ITIH1, EVI2A, C4BPB
Column: DOM-27-2626-s001.pdf-13-TNFRSF1A

Genes (20): SREBF1, SERPINF1, CFP, ITPKB, CDH5, ITGB8, SERPINA4, PEBP1, AXL, FUS, KIF5B, MYH9, COL4A5, PON1, MSN, COL5A3, THBS2, GRK4, IGFALS, GPC1
Column: DOM-27-2626-s001.pdf-14-AZGP1

Genes (18): MAP1B, CAPZB, SLC1A2, SLC6A9, AFM, GPD2, TUFM, UTRN, PTGDS, LIFR, HSPA13, GDF5, MKI67, CUX1, PHKA1, BTD, ALDH1A3, DCC
Column: DOM-27-2626-s001.pdf-15-AVPR1A

Genes (22): FXR1, TSC2, GDI2, XK, CACNB3, SELENOP, HNMT, EFNB2, DRG2, ZNF75D, PMS2, ATP1A2, HNRNPM, ACADVL, NKX2-5, LAMB2, APOC4, LUM, TUB, CLCNKA, MYOM2, LRBA
Column: DOM-27-2626-s001.pdf-16-CENPF

Genes (15): HBB, LYZ, MAP1A, RELN, ADAM8, RBM6, ACTA1, B2M, KCNQ4, ACTR2, DENND2B, SRP54, ADAMTS20, ACTB, GPLD1
Column: DOM-27-2626-s001.pdf-17-CTSW

Genes (15): AMPD2, ATP8B2, HNRNPU, LSM11, MUC2, TMPRSS15, CENPE, COL4A3, TMF1, ATP11A, SPTBN1, FKBP4, HSPG2, PRKCE, EWSR1
Column: DOM-27-2626-s001.pdf-18-IGLV3-21; DOM-27-2626-s001.pdf-19-IGLV3-21

Genes (12): COL16A1, LGALS3BP, CKAP4, HGFAC, AHNAK, KMT2A, PSME1, APOBR, ITIH3, NSUN2, ADCY1, DMPK
Column: DOM-27-2626-s001.pdf-20-DST

Genes (16): MAP3K1, PTPRJ, DHRS2, PRP4K, KCNH2, TUBB2A, PTPRS, APOF, CHD3, PAPPA, HSPB3, FOXI1, ACACA, SNTB2, IQGAP2, MTMR2
Column: DOM-27-2626-s001.pdf-21-DNAH14; DOM-27-2626-s001.pdf-22-DNAH14

Genes (14): HABP2, DCTN1, KIF22, CIRBP, ITPR1, FRMPD4, INSL4, GAPVD1, KPNB1, TRIP12, ITIH4, NUMA1, CKAP5, RASA3
Column: DOM-27-2626-s001.pdf-23-CDK13

Genes (17): TGFBI, KIF14, POSTN, PLEC, MYLK, PDIA6, NPY5R, EEA1, ADIPOQ, PON3, HERC1, ENOX2, MAPRE1, PLCB4, FCN2, PGM5, RRS1
Column: DOM-27-2626-s001.pdf-24-SART3

Genes (16): KLHL40, CPSF6, PREPL, KIF26B, PARP14, ECM1, RFX7, TXNRD1, TMEM177, DECR1, C2CD3, MINDY4, CCDC27, PAN2, CCDC88A, ZNF827
Column: DOM-27-2626-s001.pdf-25-CNGA3; DOM-27-2626-s001.pdf-26-CNGA3

Genes (22): FSTL4, TTBK1, TSHZ3, CROCC, HYI, SPECC1, NIPBL, PLB1, ARID2, OTUD7B, KIF24, CEP135, SPATA31H1, HERC4, SULT1C3, RNF123, DOCK11, ITPRIPL1, CRYBG3, PRMT9, C6orf118, ZMYM1
Column: DOM-27-2626-s001.pdf-27-ACTMAP

Genes (22): NOL8, GPRIN1, SAMD1, SPOCD1, NUFIP2, SPATA31D1, USP31, KRT28, CBLL1, SPAG17, FAT4, ATAD2, RICTOR, DCHS2, RINL, CSPG4, PLXDC2, WDR74, NYAP1, SACK1H, FGD6, BEND5
Column: DOM-27-2626-s001.pdf-28-RHBDF2

Genes (22): TMED4, ZFHX4, MUC19, ARHGEF19, TAF1L, PHLDB1, RASEF, ZBTB33, ANKLE2, APLF, NIM1K, LUZP1, AHNAK2, TTC21B, ZGRF1, ZFPM1, CCAR1, NPHP3, TEX2, TXNDC2, CADPS2, DNAH10
Column: DOM-27-2626-s001.pdf-29-CLASP1

Genes (22): CCDC150, RFLNB, LCORL, BBOF1, LRRC71, LCOR, LRTM3, ANKRD52, CBARP, AFAP1L2, CMYA5, EMC1, KREMEN2, ARID1B, ABCF1, FRMD1, EXD3, NAV1, BOD1L1, MCPH1, TNRC6A, COL22A1
Column: DOM-27-2626-s001.pdf-30-SYNE4

Genes (17): OR51G1, STK35, LNX1, SMARCC2, FBF1, FBXO30, VANGL1, RHOXF1, FBH1, BRSK1, CHD6, ZNF507, MICAL1, DNAH3, PHF10, WHAMM, OTUD7A
Column: DOM-27-2626-s001.pdf-31-SEMA6D

Genes (18): NKD2, SYNE2, RYR2, MUC16, JARID2, MBD6, DACT3, BMAL2, RIT1, UPF1, CNTNAP5, DDX17, MTBP, BBX, NEO1, CMTM7, P3H4, TCP11
Column: DOM-27-2626-s001.pdf-32-DYNC2I1

Genes (19): RBM15, CPB2, HMCN1, JMJD8, UROC1, FNBP1, PANX2, ACAP3, EP400, FCRL5, MARK4, SMG1, SERAC1, TONSL, MS4A14, WNK4, PGLYRP2, DNHD1, CNDP1
Column: DOM-27-2626-s001.pdf-33-OTUD5

Genes (19): KIAA1671, DIDO1, PITPNM2, GTPBP4, NSD3, KIAA0586, SORBS1, TINF2, PARD6G, FERMT1, PDCD2L, RNF17, SH3GL3, TBCD, EMILIN2, MAP3K5, SRRT, DPYSL5, BOC
Column: DOM-27-2626-s001.pdf-34-TSC22D3

Genes (19): IFT46, KAT14, IL1RAP, ARHGAP39, PRR36, TSPYL1, ANKRD2, TUBB1, SENP3, DDX31, SPTBN5, API5, AVEN, ZNF407, KIF15, PLEKHG2, FTO, UACA, PARL
Column: DOM-27-2626-s001.pdf-35-ASPSCR1

Genes (17): CELSR1, DACT1, NDUFA13, CHD7, JCAD, CALCOCO1, STAB1, CFAP97, SACS, TUBA8, C1RL, LRP1B, CABP1, NYAP2, WHRN, ZBTB4, PSD3
Column: DOM-27-2626-s001.pdf-36-KLC4

Genes (16): TASOR, AASS, FETUB, OSGIN1, RSL24D1, TNIK, ZNF219, FBXL5, REV1, SERPINB13, DAPK2, SRP68, MID2, LIMA1, NUFIP1, SLC23A2
Column: DOM-27-2626-s001.pdf-37-RRBP1; DOM-27-2626-s001.pdf-38-RRBP1

Genes (16): EXOC6B, TTF2, PLEKHH1, DTX4, PRPF19, CORO1C, TAOK2, TRIM33, HSF4, MED23, DLGAP4, AKT3, RAB21, TNRC6B, HCN2, ZNF608
Column: DOM-27-2626-s001.pdf-39-MYH13; DOM-27-2626-s001.pdf-40-MYH13

Genes (14): SLC27A5, SEC23IP, IRAG1, ATP6V0A2, HECTD4, NOX1, TLN1, CDC42BPB, FAN1, PCDHGA10, AFG3L2, AMDHD2, ARFGEF2, GPC6
Column: DOM-27-2626-s001.pdf-41-STK38L

Genes (25): PRDM14, ANKRD31, NFIA, PPP2R1A, PROSER2, PCCB, PGA3, SLC12A7, DMD, PPM1B, C2, BEST1, MTHFD2, C1R, HLA-DOA, SEPTIN7, SMC4, CEP112, HELQ, SERPING1, DMGDH, C4orf54, NOSTRIN, PSMB9, NLN
Column: DOM-27-2626-s001.pdf-44-TCF4

Genes (28): GABARAPL1, SKOR1, ABI3BP, RBL1, ARMH1, PLXND1, NAGK, ZFYVE19, MYO16, DNAH8, COMP, CFI, KRT18, PPP4C, DLST, MACF1, SERPINA10, CARS2, ARMCX4, CALB2, ZNF766, TFRC, ATAD3A, ZFP36L1, PRRT4, OBSCN, SF1, ATPAF1
Column: DOM-27-2626-s001.pdf-45-FGD4

Genes (25): CNDP1, CFD, SLC27A5, HSPA12B, MAP3K9, DLG3, SAMD4B, AP1M2, HLA-DRA, NBEA, SUGP2, SYT1, MIMS1, TUBB4A, COL11A2, MYH7B, HEXD, MARK3, GOSR1, WBP2, APOC1, ANKRD30A, MNX1, RBP4, SEPTIN1
Column: DOM-27-2626-s001.pdf-46-SHBG

Genes (5): PLPP7, MNX1, APOA2, DCAF8, CFHR2
Column: DOM-27-2626-s001.pdf-47-PRDM2

Genes (30): APCS, CFH, SERPINC1, SERPIND1, APOD, CBARP, APOM, GPX3, SERPINF1, SAA2-SAA4, A2M, LBP, NSD3, SAA2, NFIA, C4B, VTN, AZGP1, ADIPOQ, HPR, CRP, CFI, LGALS3BP, AFM, S100A9, APOF, C4A, SERPINA6, APOA1, C3
Column: DOM-27-2626-s001.pdf-48-Proteins

Genes (30): GSN, ARMCX4, SERPINB13, STAB1, ZFP36L1, PON3, APOB, CLEC3B, APOC1, CD5L, PCCB, PARL, GC, HSPG2, C1S, RBM6, ORM2, C8G, APOA4, HP, FGB, CENPF, ATP6V0A2, CKAP5, CRYBG3, TTR, F9, F13A1, PON1, FN1
Column: DOM-27-2626-s001.pdf-49-IGFALS

Genes (30): ARID1B, CEP135, MYH13, SERPINA7, SART3, MAP3K1, CD14, C9, SELENOP, ITGB8, C4BPA, FSTL4, TSC2, PANX2, MIMS1, ZNF814, KIF21B, EMX1, AMPD2, ZNF75D, CFHR2, DTX4, KLHL40, BOC, ALB, MAP1B, IRAG1, APOE, RASEF, FGA
Column: DOM-27-2626-s001.pdf-50-PROS1

Genes (25): C7, REV1, OBSCN, DNAH3, TSC22D3, SACK1H, CADPS2, PARP14, C1QB, APOC4, GPD2, PLEKHH1, C1QC, FGG, IFT46, TLN1, CCDC27, ARHGAP6, HPX, PSD, PDHA1, DSP, SPATA31H1, MAP1A, SHBG
Column: DOM-27-2626-s001.pdf-51-ITIH2

Genes (32): PTPRJ, KHNYN, JCAD, PMS2, FRMPD4, SULT1C3, CFP, ABCF1, APOL1, FBXO30, DYNC2I1, FXR1, LUM, NUFIP2, MTMR2, CPSF6, ITPR1, PRP4K, ENOX2, TINF2, GPRIN1, COL4A3, C6orf118, NOSTRIN, SMG1, ZNF608, FRMD1, PHF10, DST, TTN, SPTB, MYLK
Column: DOM-27-2626-s001.pdf-52-CARS2

Genes (29): LIMA1, WNK4, PITPNM2, HBB, PHLDB1, RYR1, DNAH8, DNAH14, RBP4, CAPZB, SRP54, HSPA13, LNX1, EWSR1, ARHGAP42, LIF, SAMD4B, MCPH1, SMC2, MAP3K5, LZTS3, KIF5B, F5, AMDHD2, SLC12A7, SIPA1L1, C8A, F13B, IL1RAP
Column: DOM-27-2626-s001.pdf-53-RASA3

Genes (31): SORBS1, LCOR, BEND5, RAB21, COL11A2, EIF4G3, AKT3, PSMB9, HSP90B1, MID2, EXOC6B, VPS11, DCTN1, ADAMTS20, C1QA, FLG, FKBP1A, CBFA2T2, LPA, ITIH3, KRT18, SPTBN5, NIM1K, ACTA1, LIFR, GDF5, FETUB, PFN1, PHF14, C2CD3, PPP1R12B
Column: DOM-27-2626-s001.pdf-54-DMPK

Genes (27): FHAD1, KPNB1, RNF123, VANGL1, CNTNAP5, CDK13, KHDRBS3, NEB, F8, SRP68, MUC2, TNRC6A, EP400, MS4A14, FUS, HNMT, HERC4, ACTR2, PLEKHG2, GPC6, APLF, GDI2, FAN1, PLEC, AGT, CEP112, C6
Column: DOM-27-2626-s001.pdf-55-IGFBP3

Genes (27): ORM1, NKD2, CIRBP, KIAA0586, IDH1, CCDC150, NSUN2, ZFHX4, ZNF766, JCHAIN, ATP1A2, TEX2, UNC13B, ITPRIPL1, HMCN1, ITIH1, KIF15, TMEM200C, MED23, RHOXF1, IGLL1, MPDZ, SPOCD1, THBS2, SKOR1, NAGK, ACAP3
Column: DOM-27-2626-s001.pdf-56-SAMD1

Genes (28): PDCD2L, PLXNA2, DECR1, PRDM14, MICAL1, FAM184A, ITPKB, ANKRD65, CDC42BPB, CFAP97, FBXL5, CPE, ARFGEF2, CKAP4, COL5A3, TOP2A, RFX7, FOXI1, CPB2, CLCNKA, KRT28, DNHD1, NOL8, TCF4, KMT2A, RFLNB, CCDC88A, TMEM177
Column: DOM-27-2626-s001.pdf-57-KAT14

Genes (26): GIGYF1, CIT, MARK4, AFAP1L2, PCDHGA10, EPX, C1R, MINDY4, TMED4, WHAMM, FBF1, CPN1, SERPINA10, PRPF19, ATAD2, XK, EMILIN1, C1RL, ZNF219, TF, LRP5, ACTB, CNGA3, AXL, CPN2, NUMA1
Column: DOM-27-2626-s001.pdf-58-C4orf54

Genes (27): MAGEB17, KIF26B, PROSER2, KLC4, GOLGA6L10, CHD6, MNX1, C5, CFD, LRRC71, C4BPB, UTRN, ZBTB4, POSTN, UBE4B, BBOF1, KIF24, MYH7B, LUZP1, SNTB2, SOCS2, ARHGEF11, TTC21B, PDIA6, TSPYL1, CLASP1, DLG3
Column: DOM-27-2626-s001.pdf-59-IGKV3-15_1

Genes (27): LRP1B, CTSW, EEA1, PLXND1, APOC3, LRBA, APC, CA1, MS4A1, DENND2B, SPAG17, AVPR1A, ADAM8, PGLYRP2, SLC23A2, AHNAK2, HSPD1, KCNH2, DCC, MYO9A, SLC27A5, HELQ, MACF1, TMPRSS15, SACS, STK35, GNAZ
Column: DOM-27-2626-s001.pdf-60-SERPINF2

Genes (28): JMJD8, MAST4, KIF4A, HYI, IQGAP2, HEXD, COMP, RNF17, TMEM131L, SYNE4, UNG, MTHFD2, SEMA6D, AP1M2, VWF, TAOK2, UROC1, HSF4, CACNB3, MUC19, VIM, SYT1, NLN, GTPBP4, FCN2, FBH1, DMGDH, ZFPM1
Column: DOM-27-2626-s001.pdf-61-JARID2

Genes (29): BOD1L1, PLB1, PSD3, PHKA1, C2, EFCAB5, NEO1, RHBDF2, AFG3L2, ARID2, PLCB4, HRG, EMC1, CUBN, TUBB2A, MBD6, ANKRD52, RINL, SPECC1, SEPTIN7, PARD6G, F2, STK38L, TRIP12, SREBF1, PIP5K1C, RYR2, CDH5, TUB
Column: DOM-27-2626-s001.pdf-62-PRMT9

Genes (28): DDX31, TMEM238, ABI3BP, USP9Y, HCN2, DOCK11, KIF14, BRSK1, HSPB3, ACACA, SPATA31D1, FGD4, OTUD7B, BCHE, APOBR, DPYSL5, RELN, MSN, NYAP2, GRK4, ITGB4, SMARCC2, ZBTB33, SEPTIN1, ATP11A, ATAD3A, SPTBN1, PRDM2
Column: DOM-27-2626-s001.pdf-63-RGPD2

Genes (29): EVI2A, P3H4, AHNAK, TSHZ3, BBX, NCOR1, HSPA12B, SERPINA1, ZNF536, LCAT, CLU, TUBB1, TCP11, GPLD1, CROCC, RBL1, MTBP, HLA-DOA, TNFRSF1A, MYO16, HGFAC, DCAF8, ITGA2, ATP8B2, ECM1, LAMB2, GPANK1, ITIH4, RIT1
Column: DOM-27-2626-s001.pdf-64-DHRS2

Genes (29): DCHS2, SENP3, SBF1, MPIG6B, TTF2, KIN, MUC16, A1BG, HERC2, ZMYM6, ANKRD30A, SRC, SRRT, ZBTB5, KRT15, NDUFA13, LRG1, LRTM3, LAMA2, SERPINA4, DNAH10, PPP4C, NBEA, ATXN7, UACA, ITPKA, NAV1, PEBP1, TNIK
Column: DOM-27-2626-s001.pdf-65-HERC1

Genes (31): MAP4K5, DRG2, TNRC6B, PLPP7, SYNE2, TRIO, PREPL, CBLL1, TUBA8, PPBP, DLGAP4, CENPE, LRRC10B, CMYA5, FTO, CNDP1, FBLN1, APOA2, PDE4DIP, CELSR1, PPM1B, MARK3, TUFM, AVEN, PTGDS, FAT4, BTD, ATPAF1, NUFIP1, FCRL5, CALB2
Column: DOM-27-2626-s001.pdf-66-HLA-DRA

Genes (25): EMILIN2, OR51G1, SOBP, PRKCE, MYOM2, NF1, OPN1SW, KREMEN2, CUX1, ACADVL, ANKRD31, PSME1, USP31, ATP2B1, CDRT15L2, FGFR2, TASOR, TAF1L, MAP2, SUGP2, CALCOCO1, FNBP1, ATRN, DACT3, SLC1A2
Column: DOM-27-2626-s001.pdf-67-KNG1

Genes (30): CMTM7, LYN, LY75, GPC1, OSGIN1, GOSR1, ATP10A, ALDH1A3, TXNDC2, ZNF827, ACTMAP, FKBP4, EXD3, TGFBI, RIOK3, GAPVD1, NIPBL, CSPG4, SERPINA3, DLST, ZMYM1, STX11, KRT1, ZFYVE19, AASS, FCN3, OTUD5, SMC4, UPF1, SF1
Column: DOM-27-2626-s001.pdf-68-BMAL2

Genes (24): ANKLE2, API5, HABP2, TONSL, APOH, MKI67, NPHP3, KMT2D, NPHP1, TUBB4A, COL22A1, ANK1, TRIM33, WBP2, SETD1A, TFRC, LRRTM2, COL16A1, SERPING1, DIDO1, CCAR1, FERMT1, HECTD4, CORO1C
Column: DOM-27-2626-s001.pdf-69-PLXDC2

Genes (30): PRRT4, MYH9, FLNB, ZGRF1, TXNRD1, PLG, KCNQ4, PGA3, ANKRD2, ASPSCR1, SERAC1, PAN2, RICTOR, GABARAPL1, RSL24D1, F10, DAPK2, ZNF407, FGD6, ELL2, LSM11, IDE, VCL, ARHGEF19, PAPPA, WHRN, CHD7, PTPRS, EFNB2, COL4A5
Column: DOM-27-2626-s001.pdf-70-LCORL

Genes (28): PIGR, OTUD7A, RBM15, INSL4, RIBC2, NKX2-5, WDR74, RRBP1, AMBP, F12, ARHGAP39, CP, PRR36, HNRNPM, SEC23IP, ARMH1, DDX17, TBCD, KRT75, SLC6A9, PPP2R1A, PGM5, SH3GL3, CHD3, ZZEF1, B2M, DACT1, RRS1
Column: DOM-27-2626-s001.pdf-71-KIF22

Genes (17): LYZ, CABP1, TMF1, KIAA1671, HNRNPU, BEST1, NOX1, ZNF507, DMD, BDP1, AHSG, MAP3K9, ROCK2, TTBK1, MAPRE1, NYAP1, NPY5R
Column: DOM-27-2626-s001.pdf-72-ADCY1

Genes (25): CRP, LGALS3BP, LBP, APOD, NFIA, APCS, ADIPOQ, APOM, CFI, A2M, S100A9, C3, SERPINF1, SERPIND1, CFH, AZGP1, SAA2, GPX3, SAA2-SAA4, C4B, APOF, AFM, C4A, SERPINA6, VTN
Column: DOM-27-2626-s001.pdf-73-Proteins

Genes (25): SERPINA6, CBARP, APOD, A2M, LGALS3BP, CRP, PANX2, APOM, NSD3, PON3, LBP, NFIA, APCS, CFH, APOF, SERPINF1, S100A9, ZFP36L1, CKAP5, CFI, SAA2-SAA4, AFM, ADIPOQ, AZGP1, SERPINC1
Column: DOM-27-2626-s001.pdf-74-Proteins

Genes (24): ZNF814, APOC3, C7, ARID1B, C6orf118, RASEF, APOA4, SART3, SERPIND1, DTX4, SERPINB13, MAP1B, GPC1, FXR1, CRYBG3, RASA3, BOC, C4B, GPX3, FSTL4, ZNF75D, PARL, JCAD, STAB1
Column: DOM-27-2626-s001.pdf-75-HSPG2

Genes (25): RBM6, SULT1C3, KIF21B, HSPA13, HPR, IGFALS, MTMR2, C4A, CBFA2T2, C3, TSC2, CPSF6, LIFR, ZNF608, DNAH14, TLN1, TSC22D3, ATP6V0A2, PARP14, TTR, REV1, ITIH2, SPATA31H1, SREBF1, MIMS1
Column: DOM-27-2626-s001.pdf-76-RBP4

Genes (25): ENOX2, C9, PLEKHH1, DSP, AMPD2, NUMA1, CAPZB, MAP3K1, CADPS2, GDF5, NIM1K, ARMCX4, SIPA1L1, MYH13, CENPF, DYNC2I1, SMG1, F13A1, PRP4K, SAMD4B, FLG, ALB, DMPK, AMDHD2, LZTS3
Column: DOM-27-2626-s001.pdf-77-WASH4P

Genes (25): APLF, NEB, C2CD3, ITPR1, TINF2, GC, JMJD8, GPD2, LIMA1, ITGB8, FBXO30, PSD, XK, PITPNM2, KHNYN, PMS2, IRAG1, COL4A3, EMX1, PLXNA2, APOC1, TNRC6A, MYLK, CFAP97, APC
Column: DOM-27-2626-s001.pdf-78-OBSCN

Genes (21): EWSR1, KIF15, NOL8, MED23, PLEKHG2, NSUN2, TCP11, MAGEB17, DNAH8, PDIA6, SPTBN5, EP400, SPOCD1, CCDC88A, CDK13, HP, CARS2, CIRBP, AHNAK2, UBE4B, BEND5
Column: DOM-27-2626-s001.pdf-79-AGT

Genes (23): EXOC6B, THBS2, ABCF1, GPRIN1, NOSTRIN, C4orf54, KLHL40, LRP5, KRT28, ARHGAP42, CDH5, GTPBP4, PLEC, FRMPD4, CD5L, STK38L, FKBP1A, VPS11, FOXI1, ZMYM6, HECTD4, CD14, RBL1
Column: DOM-27-2626-s001.pdf-80-PDHA1

Genes (24): LIF, RNF17, TMEM131L, CFHR2, SACS, CACNB3, NKD2, ADAMTS20, FAN1, ITPRIPL1, AKT3, SELENOP, FUS, SKOR1, MID2, KIAA0586, ITIH1, FGB, CPE, MACF1, TMED4, PLB1, DLG3, SERPINA4
Column: DOM-27-2626-s001.pdf-81-C8G

Genes (25): IGFBP3, LCOR, GPANK1, APOB, CEP135, SNTB2, TSPYL1, LRTM3, CNTNAP5, SPTB, TSHZ3, C4BPA, SAA2, NAGK, HSPD1, KPNB1, F5, VWF, IL1RAP, RYR1, GIGYF1, CA1, EIF4G3, PRPF19, TNRC6B
Column: DOM-27-2626-s001.pdf-82-PLPP7

Genes (25): FGD4, ACAP3, F13B, PHLDB1, EPX, MCPH1, MS4A14, SMC2, FN1, SAMD1, MUC19, KIF26B, TEX2, SRP54, ZFPM1, SORBS1, MUC2, AXL, CCDC27, PDCD2L, FBXL5, IGLL1, MNX1, PCCB, JARID2
Column: DOM-27-2626-s001.pdf-83-CTSW

Genes (25): PTPRJ, INSL4, LRRC10B, LRP1B, PTGDS, KHDRBS3, PROS1, TTN, MSN, PRDM14, CLEC3B, BTD, PHF10, SLC23A2, EMILIN1, APOH, RFLNB, DNAH3, ARHGAP6, TF, POSTN, CABP1, PSME1, COL5A3, GSN
Column: DOM-27-2626-s001.pdf-84-IGKV3-20_5

Genes (25): MYO9A, HYI, SPECC1, HNMT, TAOK2, ABI3BP, OSGIN1, DECR1, AFG3L2, GDI2, C1R, NCOR1, CPN1, KCNH2, CLU, ATP2B1, KRT18, PRMT9, DCTN1, CCAR1, CROCC, CHD6, AFAP1L2, WNK4, RIT1
Column: DOM-27-2626-s001.pdf-85-RHBDF2

Genes (24): KNG1, LUM, HEXD, FGA, AMBP, IDH1, PGLYRP2, BOD1L1, FAT4, KIF5B, ANKRD65, DDX31, FBF1, ITPKA, TFRC, BBOF1, RSL24D1, FRMD1, LPA, HERC4, ZNF766, CALB2, KLC4, SEMA6D
Column: DOM-27-2626-s001.pdf-86-NUFIP2

Genes (19): DLGAP4, PLXND1, SRP68, PCDHGA10, GPC6, VTN, APOC4, DCC, ACACA, CIT, ATP10A, KIF4A, CPB2, RINL, BRSK1, SPTBN1, MYH7B, SEPTIN7, NUFIP1
Column: DOM-27-2626-s001.pdf-87-ORM2

Genes (25): PREPL, GNAZ, LAMB2, TMEM238, GRK4, DAPK2, MAP1A, PHF14, HMCN1, RYR2, ATP1A2, ATPAF1, TTC21B, MAST4, HSPB3, SRRT, DNHD1, CENPE, RHOXF1, DOCK11, F8, ATP11A, FTO, ZBTB5, RAB21
Column: DOM-27-2626-s001.pdf-88-TNIK

Genes (23): MINDY4, C6, OTUD7B, MS4A1, C1S, ATRN, EVI2A, DENND2B, MICAL1, MYOM2, SF1, TNFRSF1A, USP9Y, PRR36, RFX7, IFT46, ZGRF1, TUBB1, APOA1, DCHS2, TAF1L, FGD6, MBD6
Column: DOM-27-2626-s001.pdf-89-ANKLE2

Genes (22): UNG, DPYSL5, TUBB2A, EMILIN2, FHAD1, WHAMM, RGPD2, TRIM33, C8A, UROC1, DDX17, HSF4, UNC13B, DIDO1, PROSER2, CUBN, PRDM2, VANGL1, ZBTB4, DST, CKAP4, SLC12A7
Column: DOM-27-2626-s001.pdf-90-LCAT

Genes (23): KIF14, RELN, BEST1, TGFBI, TRIO, ITIH3, MAP3K5, FCN3, TUB, RICTOR, PON1, TUFM, ACADVL, HPX, PEBP1, SHBG, A1BG, F9, ANKRD2, SYNE4, COL11A2, ARID2, UACA
Column: DOM-27-2626-s001.pdf-91-CBLL1

Genes (23): DNAH10, ACTMAP, SERPINA1, KMT2D, MARK3, NYAP1, LRRTM2, MTHFD2, PHKA1, WDR74, TTF2, CDC42BPB, WBP2, ANK1, ACTR2, FGG, NYAP2, TMF1, CHD3, FNBP1, NIPBL, PTPRS, SENP3
Column: DOM-27-2626-s001.pdf-92-GAPVD1

Genes (22): TMEM177, CDRT15L2, TUBA8, CEP112, DMGDH, ZNF536, ARHGEF19, ASPSCR1, C2, COMP, PPP2R1A, PAPPA, B2M, PFN1, DCAF8, CNGA3, KRT1, MAP3K9, MAP4K5, EXD3, ACTB, KRT75
Column: DOM-27-2626-s001.pdf-93-SRC

Genes (23): OR51G1, PIP5K1C, RIOK3, NBEA, CNDP1, ANKRD31, WHRN, TBCD, TCF4, ATXN7, ATAD3A, LNX1, BMAL2, HLA-DRA, ZFYVE19, ATP8B2, LSM11, LY75, SERPINA7, HELQ, SLC6A9, APOA2, KIF24
Column: DOM-27-2626-s001.pdf-94-SLC1A2

Genes (23): TXNRD1, ZNF827, NEO1, SEPTIN1, SERPINF2, ROCK2, PLCB4, RRS1, NF1, ADAM8, GOSR1, SERAC1, GABARAPL1, ARHGAP39, ATP5MF-PTCD1, ATAD2, VIM, SH3GL3, AVEN, ELL2, CALCOCO1, HGFAC, TRIP12
Column: DOM-27-2626-s001.pdf-95-VCL

Genes (23): NOX1, PGA3, COL22A1, FLNB, PGM5, SOBP, ALDH1A3, NPHP3, SUGP2, TONSL, SOCS2, BCHE, TUBB4A, CLCNKA, AVPR1A, FBLN1, ZFHX4, MARK4, FCN2, SMC4, ACTA1, LCORL, F2
Column: DOM-27-2626-s001.pdf-96-TXNDC2

Genes (17): ZZEF1, NPHP1, CMTM7, FKBP4, AHSG, FGFR2, PPBP, CPN2, OPN1SW, SBF1, APOE, DRG2, CUX1, LAMA2, DACT1, PLG, PIGR
Column: DOM-27-2626-s001.pdf-97-MPIG6B

Genes (24): KIF22, CORO1C, ZNF407, SERPINA10, LRRC71, PRRT4, HERC1, KRT15, HLA-DOA, MAPRE1, ANKRD52, HCN2, JCHAIN, PPP4C, HABP2, RNF123, C1RL, SERPING1, PAN2, FETUB, HSP90B1, DACT3, DMD, KCNQ4
Column: DOM-27-2626-s001.pdf-98-OTUD7A

Genes (22): EMC1, ZMYM1, NKX2-5, SPAG17, SEC23IP, SLC27A5, LUZP1, CELSR1, TMPRSS15, KAT14, NPY5R, CSPG4, ARFGEF2, DLST, LYN, EFNB2, KREMEN2, MYO16, MKI67, ITIH4, IDE, ITGA2
Column: DOM-27-2626-s001.pdf-99-TOP2A

Genes (22): PPP1R12B, SYT1, EFCAB5, AHNAK, TMEM200C, COL16A1, CHD7, COL4A5, ANKRD30A, ARMH1, GOLGA6L10, ZBTB33, MAP2, ZNF507, HSPA12B, C1QA, LRBA, TASOR, ADCY1, USP31, HNRNPU, SETD1A
Column: DOM-27-2626-s001.pdf-100-CFP

Genes (21): APOL1, ARHGEF11, FAM184A, IQGAP2, PSD3, LYZ, ECM1, SACK1H, C1QB, STX11, C5, F10, KIAA1671, F12, MTBP, UPF1, PPM1B, FERMT1, RIBC2, CFD, CCDC150
Column: DOM-27-2626-s001.pdf-101-IGKV1-5_1

Genes (24): NAV1, STK35, ORM1, NLN, CMYA5, HERC2, PARD6G, KMT2A, FCRL5, PSMB9, HBB, FBH1, BDP1, MYH9, APOBR, RRBP1, MUC16, PDE4DIP, RBM15, TTBK1, SPATA31D1, AASS, KIN, GPLD1
Column: DOM-27-2626-s001.pdf-102-UTRN

Genes (23): BBX, EEA1, SYNE2, ITGB4, SERPINA3, MPDZ, PRKCE, LRG1, HNRNPM, C1QC, CP, CLASP1, AP1M2, ITPKB, PLXDC2, SMARCC2, NDUFA13, DHRS2, C4BPB, P3H4, HRG, ZNF219, OTUD5
Column: DOM-27-2626-s001.pdf-103-IGHV1-2

Genes (11): SAA2-SAA4, APOM, APOF, A2M, AFM, LGALS3BP, CRP, SERPINA6, APOD, CKAP5, CFH
Column: DOM-27-2626-s001.pdf-105-Proteins

Genes (17): A2M, AFM, SERPINA6, C4B, APOD, VTN, GPX3, ADIPOQ, AZGP1, LGALS3BP, APOF, SERPINF1, APCS, CFH, APOM, CRP, S100A9
Column: DOM-27-2626-s001.pdf-106-Biomarkers

Genes (16): AZGP1, LGALS3BP, GPX3, S100A9, CFH, ADIPOQ, SERPINA6, C4B, APCS, APOF, A2M, CRP, SERPINF1, APOM, AFM, APOD
Column: DOM-27-2626-s001.pdf-107-Proteins; DOM-27-2626-s001.pdf-109-Proteins

Genes (12): AFM, S100A9, LGALS3BP, SERPINF1, APOD, APCS, A2M, CFH, CRP, APOM, AZGP1, ADIPOQ
Column: DOM-27-2626-s001.pdf-113-Unnamed_1

Genes (6): A2M, APOF, APOM, CRP, AFM, CFH
Column: DOM-27-2626-s001.pdf-114-Unnamed_1

Paper: PMC11965001
